Paper: PMC4664775
Gene lists read by software from the paper's tables and supplementary files (Rummagene). Names were converted to human gene symbols, whatever the organism studied; row order is not kept.

Column: main.nxml--Associated_RPB
Caption: efficiency of PRDX1 (Supplementary Table S2). The five highest ranking motifs are listed in **Table 2**  List of the five highest ranking RBP target motifs in the 3′ UTR of PRDX1. The region between the two major PA sites of PRDX1 was screened for binding motifs with RBPmap using default parameters with high stringency levels. The identified k-mers are listed along with the respective genomic coordinates, Z-scores, and p-valuesMATR3HNRNPA1ZCRB1HNRNPA2B1SRSF5
Genes (5): HNRNPA1 SRSF5 HNRNPA2B1 ZCRB1 MATR3
